Paper: PMC9906404
Gene lists read by software from the paper's tables and supplementary files (Rummagene). Names were converted to human gene symbols, whatever the organism studied; row order is not kept.

Column: jitc-2022-005691supp009.xlsx-5A-gene; jitc-2022-005691supp009.xlsx-5B-gene
Genes (827): COXFA4 IMPDH1 IRF1 PTCD1 CX3CR1 CD7 TPR HERC1 LAMTOR1 IKZF4 RAE1 ARPC4 FNIP1 PPIA PPARG CCL5 PIK3CA PRICKLE3 CCR7 PRDX5 TNFRSF11A TIGAR PRKAA1 TBX21 IDH3B ADAR SOCS5 MTHFS ATG7 GMPR2 ACSF3 GNAI2 NADK2 IL2RB GLRX PARP1 CARD11 EGFR H6PD GRPEL1 MX1 CD28 BUB1B SDHB STAT5A HRAS HK1 PIK3C2A GLYCTK AMPD2 CD200 SLC16A6 CTNND1 PSMA2 PRDM1 GCLC IL7R IMPDH2 SLC2A11 KLRB1 SLC16A7 PSMA3 IL13 GNLY NDUFA12 NDUFB7 DAP3 SKP1 CXCR3 GAD1 EOMES IL23A SNF8 CD99 ODC1 DVL2 GAPDH ACADVL RPS6KB2 COX6B1 COPS6 JUN IL21R AHR GFM1 EXO1 PDGFRB NQO1 ENTPD1 JAK1 RRM2 NOD2 GZMA HLA-A COX4I1 ATP5MF PSMA7 OASL TFAM CD3D SOCS4 FANCD2 CPT1A CD3E HSF1 VPS28 MTF1 CLSPN MDH2 GLUL SIK1 IL10 NFE2L2 ZNF254 COX16 FAH GLS AFMID RORC PNP MIF LTA NR3C1 ISG15 RBBP5 LPAR6 TNFRSF10B ICOS TRAF3 OMA1 HSPE1 SGO2 PDP1 NPRL3 SLC7A11 LAIR1 FH FANCA NSD1 PSMB1 GZMK PIK3C3 MAPK1 PRKAG2 SP100 L2HGDH LIF AK3 MAP3K14 CD86 RELA PRKCB PRF1 COX5A DHFR2 HK2 PGK1 TRAF6 UBE2V1 NFKB1 ZAP70 CHMP2A VHL LAMP2 CHMP6 TFB2M PTK2B CCR8 LAMTOR5 RANBP2 RDH10 EGR1 IL10RA COX14 IGF1R LTA4H SMURF1 UBE2F GSK3B PSMB10 MLYCD CD247 OAS3 IL6ST HDAC7 SERINC5 SHMT2 ATG14 EPC1 PFKL TNFSF9 MR1 CXCR4 NRF1 CD276 IL9 ZNF100 UCKL1 NMT1 ATP5PD BRIP1 TPX2 CBL PTPRC NDUFB10 CDC42 MYBL2 TRIM26 PYCR3 COX7A2 PRKAB1 RUNX3 TYMS SEC13 OAT RB1CC1 ITGA1 ENO1 RRAGC HEXA NDUFAB1 GOT2 CD40LG ZNF675 SREBF2 ITCH PUDP LAMTOR4 FDX1 EEA1 SLC7A5 KDM3B TECR ACVR1B TRAF1 HMOX1 CTSW NFATC1 KMT2A ZNF136 SLC25A1 MAP3K12 NDC1 WDR45 TIMM17A GCDH BRAF TXNRD1 AKT1S1 ATP5F1D GMPS CCNB2 CEACAM1 RAD51AP1 REST BCL2 ASL USP8 IDH1 TET2 PLK1 CD27 STAT4 CDC26 APRT MAP2K3 RAD51 LAMTOR2 PDCD1 MT2A CCNC BATF3 NAA20 CTPS1 IDH3A CCL1 PIK3R2 UBE2I PIK3R4 FOS IFITM3 APC SLAMF7 ATP6V1F TIGIT RAI1 TBK1 RPIA TSC2 TP63 CASP8 RAC2 KAT6A PFKM RPTOR CALM1 ASS1 ATP5MG IRF9 SHMT1 MTHFD2 ID2 MAPK8 ECHS1 SMAD3 CDKN1A NDUFB9 PTGDR2 LEF1 CCR4 NBL1 BCL6 SERINC1 HDAC8 PCLAF FABP5 CMIP KYAT1 YWHAZ CD274 TCF7 HSF2 DCK HMGCR PSMA6 SLC16A1 MTCP1 MTHFD1L SLC16A13 IL4 PSPH GNG10 HEXB BRCA2 PSMB3 CTSZ CBR4 TNFRSF4 HLA-C CD8A PSMC1 OAS1 DHRS4 COX7B SRM IL7 SOS1 PRKAB2 COX19 UMPS CREB1 TICAM1 NT5E UQCR10 CRLF2 ACAA2 RPLP0 IL12A COX5B NFIL3 ARID1B AMPD3 HAVCR2 PRPS1 ZNF43 MAPK3 IFNGR2 PRKCD PPP3CA CD84 WAS PYCR1 ACVR2A NCAPD2 RPL3 BIRC3 LCK UQCRQ CASP3 COX8A BATF PTPN6 TIMP1 OAS2 NUP62 TFRC PSAT1 NKG7 ITGAM TKT STAT1 DOCK2 ERN1 TYK2 NOTCH1 AFDN MAT2A PLCG1 PIK3CD CD63 CD80 RPS6KB1 APOM TP53 NFKB2 COX6A1 FASN MAP2K1 CD6 ZNF253 CCR6 NDUFB2 NDUFA6 PGAM1 IL12RB1 CD68 MTOR MPC1 IRF5 BCL2L1 NDUFA7 ICAM1 JUNB ARID2 MAPDA FDXR DGUOK CD69 ACAT1 IL3RA TFDP1 CCNA1 PPT2 PDCD1LG2 SRR IL12RB2 IL18BP SELL MAGED1 FOXM1 SLC25A6 STK3 NSD2 IDH3G GADD45B STAT6 HLA-DRA CDK9 IL17F NDUFS8 MLST8 MYBL1 HADH NRAS IL26 CCNA2 MAML2 NDUFB8 VEGFA PML DDIT4 AURKA STAM SOD2 ATF7IP PPARA IFIT3 CTCF MAP2K7 LAMP1 ATG101 JAK2 IKBKE PPAT ACACA TRIM25 ARID1A CPT1B MTHFR LDHA CD96 FNIP2 KEAP1 IL16 CAT HSPA9 IFI30 NDUFB1 MGST3 HSD17B8 MTHFD1 CDC20 ERCC6 PDPK1 MFN2 NME1 CTLA4 SCD CIITA TIMM23 RDH14 GPI UBA5 HSPA4 COX6C TGFBR2 SLC25A20 GPX4 NFAT5 COL6A3 ITGB2 RPL23 CD3G TNFRSF18 TXN MKI67 VAV1 SMARCA4 GZMH MSRB2 NADK ACOT2 XRCC2 PIK3CB GRK2 HIF1A SMAD5 ADK PECAM1 BRCA1 NDUFB4 KMT2E WRN TALDO1 RICTOR ATXN7 IRF4 MAP2K2 PRKAG1 SERINC3 GLUD1 IRF8 SOD1 TELO2 ATOX1 PPM1A ME2 TRAT1 LY96 GPS1 D2HGDH NCOA2 ATF7 SQSTM1 GART MYC PTGER2 TYMP STAT3 TOLLIP XAF1 NCR3 NDUFA1 USP18 RNASEL CLOCK NDUFA3 CISH ASNS ABL1 CTNNB1 KYAT3 NFATC2IP HJURP USP15 NOTCH2 ACAD10 FYN TOX FAHD1 IL4I1 SOS2 SLC3A2 RBX1 ERAP2 VSIR UCK1 UBE2C ACSF2 DUSP1 NCAPG2 PIDD1 PEMT NME2 PLA2G15 CCR2 TBXAS1 LDHB PKM IFNG ALDH3A2 AKT1 GBA1 CTSD CD38 TGIF2 DIABLO UPP1 OGDH CD4 SELENOK CSF2 PEBP1 CXCL8 CAB39 RARG EME1 SMC2 PRDX1 NEDD8 CXCR6 ITK CS KANSL1 GTSE1 MID1IP1 CDCA5 CXCL13 GFER PFKP CKAP5 HADHB MPC2 CCR5 NEU1 GPX1 ATG2B SLC27A3 ALDOA TGFBR1 PHGDH EZH2 IL6R WASHC4 IL21 PPP2R5D CCL4 SH3BP2 BCL2A1 FKBP1A TIMELESS IFIT2 TRIM33 ACSL5 PYCR2 UQCR11 STAT5B TNFRSF9 IDNK TK1 CTSA IFNAR1 ARF5 RUNX1 BID ZNF708 GUSB PCCA PIK3R1 IL2RA NCOR1 CENPA NCAPH ITGB1 ZNF85 MCAT MSH2 GNS MAPKAP1 TK2 CHMP4A PSME2 PCK2 IFNGR1 AKT2 DERA IL32 SEC22B ZNF682 DGLUCY ASH1L IL22 TNF CYP1B1 PDHA1 NDUFA13 TRAF5 CTNNA1 GABARAP AP2S1 GRAP2 KLRK1 NAGLU ZNF91 PSMD13 HACD2 FASLG CCL28 TXN2 NDUFB11 IKZF2 KRAS CD9 STK11 MAML3 MYB ADA SH2D1A FOXO1 THBS1 FANCI CXCL10 IL5 MAX STAM2 AKT3 GATA3 RRM1 NDUFS7 CHMP3 KIF2C PTGER4 CAD TGFB1 ATP5ME BUB1 MAF HLA-E ALDOC NFS1 PGM2 BAD ZNF93 PRR5 PRIM2 ACAP2 TRIM22 IDH2 NPM1 UCK2 SMAD2 BTBD6 FOXP3 NUP205 SELPLG ACOX1 TNFSF13B PTEN SLC2A1 GAPVD1 TOMM6 PRIM1 GOT1 DTL IRF7 SLC2A14 SREBF1 SDHC RPS6KA1 STAT2 TRIM34 KLRG1 ADORA2A NFKBIA TAOK2 MYD88 ADD1 SLAMF6 ACTN1 SOCS2 MAP3K7 OXSM NDUFA2 ZBTB16 PDK2 GZMB FOSB PLCB2 SLC1A5 GZMM PDK3 HACD4 FAS BRCC3 DECR1 IFI35 SMAD4 ACAT2 SLC2A8 COX7C HLA-DRB1 SLC16A3 LTB PDK1 KMT2D LAT IL4R MAP1LC3B CDCA8 ATF4 HPRT1 IL2RG SERPINB9 UBE2T KPNA2 LAG3 PGD ARAF RORA IFI6 IRF3 CTSS OPA1 POLE FLCN NEK2 CD8B

Column: jitc-2022-005691supp009.xlsx-5C-gene
Genes (686): SLAMF6 SOD1 MAP3K12 OASL GLS RANBP2 NUP62 NFATC2IP NDUFB7 LCK MPC2 PCCA RORA PPP3CA CD3D CD27 ID2 PSMD13 BCL2 IRF4 COXFA4 STAM2 CCL5 HIF1A ISG15 NOTCH1 NFKBIA CTLA4 CHMP2A D2HGDH GTSE1 NEU1 XAF1 KLRK1 GZMB NME2 TNFRSF4 MAX CALM1 UBE2T JUNB RELA SDHC NUP205 CCR8 LTA4H DHRS4 MTHFD2 SELPLG STAT5A IL21 IL4R TRAF5 TFB2M PYCR2 CTPS1 COX6B1 CIITA KRAS HMGCR PTPRC IFI35 IL6R COX14 TYMS IFNGR1 ATF7IP PDK1 NDUFAB1 CASP3 PRIM2 SLC3A2 ALDH3A2 GABARAP PSMB10 USP8 GPX4 COX8A FASN CD200 FABP5 OAS1 ITCH NRAS SMARCA4 AP2S1 KMT2A NDUFB11 AHR NSD1 GPX1 KAT6A SMAD4 GMPS TIMM17A UPP1 HLA-DRA CD40LG BAD GOT2 TIMM23 NAA20 SDHB AK3 OPA1 ECHS1 NDUFA7 CDCA8 CD63 NDUFA1 CTNNA1 ALDOC MAP3K7 COX7B IL2RA HADHB CLSPN IDH1 ACAT1 FOXM1 CTCF RUNX3 TNFSF9 FANCA FLCN HEXB ARID1B SLC2A1 CD6 LAG3 CDKN1A EGR1 MTHFD1L CX3CR1 ATP6V1F SERINC1 MAP2K2 UBA5 MLST8 AMPD3 MAGED1 NFE2L2 CHMP6 NFIL3 IL6ST NCAPG2 JAK1 PIK3CA SCD DUSP1 TBK1 CD96 BTBD6 COX7A2 ENO1 PCK2 ACAA2 MYC TRAF3 GLYCTK LAMTOR1 PGD RB1CC1 SH2D1A CAD CD84 ATP5MG NKG7 TET2 AKT2 CXCR4 WAS IRF7 GRAP2 HACD4 VAV1 RBBP5 IL32 NDUFB10 SLC16A7 PSMA7 CDC20 MYD88 LAMTOR2 HSPA9 NCAPH SMURF1 GFM1 BCL6 JAK2 ARID1A HERC1 CD69 PFKP AKT1S1 ARAF NFKB2 SLC25A6 RORC SMAD3 GLUL ATG7 IFITM3 TAOK2 ATG14 ADAR ATXN7 CDC42 PRDX1 PRKAB2 CDK9 TNF CD247 PPP2R5D SEC22B TGFB1 SREBF2 TRIM33 NDUFS7 ICAM1 CXCR6 SELL FAHD1 IFNAR1 NSD2 TECR DIABLO NCOR1 EOMES TOLLIP PRKAA1 BUB1B WDR45 EGFR GZMM NFKB1 SLC7A5 ATP5F1D VSIR ADORA2A PGK1 PIK3R1 PRKAG1 CD7 IL21R PLK1 TIMP1 LDHA PDP1 HSPE1 TRAF6 PPARG STAT1 RAC2 GART KDM3B OAT PIK3C3 CAT MKI67 DCK CTSS TK1 RARG HACD2 HSF1 ADA STAT6 PNP BIRC3 PML AKT1 NCR3 TYMP VHL CASP8 HSPA4 IFI6 ZNF43 KMT2D GADD45B IL16 LTA LAMTOR5 PARP1 APC TGFBR2 UQCR10 HADH HJURP SP100 KPNA2 ERN1 LAT CXCR3 KLRG1 GSK3B SQSTM1 GNS IMPDH2 RRM1 STAT2 RBX1 ZNF91 TNFRSF9 SOS1 NMT1 PPIA RPS6KB1 TICAM1 TBX21 GNLY PSMB3 CBL SLC25A20 SLC16A1 PPAT NDUFA6 MLYCD KMT2E HEXA UCK2 HLA-E ZAP70 MAP2K3 GCLC CHMP3 PIK3CD ATG101 CCL1 RNASEL FASLG ATF4 COX19 PDPK1 ME2 FOSB ZNF136 SOCS5 CSF2 SOS2 SGO2 MAPK8 PECAM1 EZH2 FKBP1A NOD2 TIMELESS COX7C PPM1A NDUFB2 KANSL1 DGLUCY TFDP1 PSMA6 DGUOK BATF PSMA2 KEAP1 CCNA2 NPRL3 UBE2V1 RPL23 SOD2 CREB1 ATF7 CBR4 CD3E STK11 IL2RG ITGB1 SLC2A14 SLC1A5 MAP3K14 CTSZ MAP2K7 STAT5B IL12RB1 HDAC8 FYN ACAP2 IRF5 CD28 NDUFB9 IRF1 MAML2 CTNNB1 IKBKE MGST3 MID1IP1 GNG10 RRM2 HDAC7 RAE1 PRKAG2 MSH2 ACVR2A ERAP2 TKT NDUFB1 AKT3 OMA1 REST ITGA1 IRF3 CCR2 PTK2B CCL4 PIK3R4 CCR4 ATP5PD UCK1 VPS28 TRIM34 IDH3B TRIM26 COX6A1 TP53 GAPDH NME1 ACAT2 CTSD BRCC3 OAS2 FANCI JUN TXNRD1 MTF1 FAS FOS GUSB HMOX1 IKZF2 MYBL2 GLUD1 CD3G TNFRSF18 CCNC FOXO1 BRAF MFN2 IMPDH1 ADK TPR LAMP1 FNIP1 CD8A NEK2 COX6C TFRC RPS6KB2 ODC1 SMAD5 ACOX1 TP63 PDK3 EPC1 NDUFB4 CD276 CCNB2 STAT4 GBA1 TXN GLRX SMC2 TOX MAPK1 COX16 RRAGC CISH NPM1 CTSA GNAI2 SLC27A3 IDH3A PPARA COX5B GPS1 NCOA2 TRAT1 RPLP0 MAP2K1 CDC26 STAT3 PSME2 PDHA1 AMPD2 PFKL TGIF2 COX5A IRF9 FH IL7R ACAD10 RDH10 POLE BRIP1 UBE2I PGAM1 MTHFR NFS1 SLAMF7 PLCB2 PRPS1 PDCD1 ATOX1 TRAF1 PLCG1 ALDOA ADD1 TOMM6 TCF7 TGFBR1 PGM2 HLA-C H6PD RPL3 DECR1 NDUFA2 CD99 SKP1 PRKCD CHMP4A NDUFA13 GZMH KYAT3 ZNF708 NFATC1 TXN2 CD8B MX1 MDH2 GAPVD1 TRIM25 COPS6 HK1 OGDH SNF8 NADK MAF IFI30 SERPINB9 CXCL13 EEA1 TPX2 GATA3 SH3BP2 ARF5 PIK3C2A FANCD2 UQCRQ SRM SREBF1 CTSW BCL2L1 CENPA MTHFD1 OAS3 SIK1 CPT1A DOCK2 ITGAM DDIT4 SOCS4 CCR7 APRT ASH1L MPC1 DVL2 HLA-DRB1 NEDD8 CARD11 SEC13 ITK PSMB1 CDCA5 GZMK ACADVL MAT2A SMAD2 MIF HAVCR2 FDX1 NCAPD2 IL10RA CAB39 SLC2A8 LY96 CMIP IFNG PRDM1 SLC16A3 KIF2C PSMA3 UBE2C PRDX5 NDUFA12 IDH3G MR1 SERINC3 HLA-A CKAP5 NDUFB8 RPIA UCKL1 NFAT5 MTHFS LTB GPI NDUFA3 SHMT2 PKM CS PRR5 TIGIT ATP5ME BUB1 PEBP1 ENTPD1 USP15 GRK2 PDK2 MT2A ASNS PRKCB CD9 COL6A3 GZMA UBE2F DAP3 CD4 LAMTOR4 PRKAB1 WASHC4 TELO2 ARID2 RICTOR GCDH TYK2 IL2RB PRICKLE3 STAM GMPR2 TRIM22 ASL MAPK3 TALDO1 YWHAZ PRF1 LAMP2 ATG2B TSC2 LPAR6 ARPC4 CD80 ACOT2 MAPKAP1 LDHB NDUFS8 LEF1 MTOR ATP5MF PTPN6 RPS6KA1 PSMC1 ITGB2 CPT1B COX4I1 SERINC5 KLRB1 ACSL5 HPRT1 NOTCH2 PTGER4 ICOS IL26 TFAM RDH14 DERA IDH2 CCR6 RUNX1 CCR5 PRIM1 PTEN NR3C1
